Paper: PMC11173547
Gene lists read by software from the paper's tables and supplementary files (Rummagene). Names were converted to human gene symbols, whatever the organism studied; row order is not kept.

Column: molecules-29-02480.nxml-Table_1-Species
Genes (6): CYP19A1 CYP2C19 CYP2C9 CYP2D6 CYP2E1 CYP3A4
